Paper: PMC13789584
Gene lists read by software from the paper's tables and supplementary files (Rummagene). Names were converted to human gene symbols, whatever the organism studied; row order is not kept.

Column: v1.xml-Table_1-MCC
Genes (10): CXCL8, CD36, ICAM1, THBD, CD33, TLR4, PECAM1, CYBB, CCL5, F3

Column: v1.xml-Table_1-DMNC
Genes (10): MRPL45, MRPL55, CXCL16, THBD, MRPL47, F3, UBE2L6, IFI6, HERC6, PARP12

Column: v1.xml-Table_1-MNC
Genes (10): CD33, TLR4, CCL5, CD36, PECAM1, JUN, CXCL8, CYBB, ICAM1, CASP8

Column: v1.xml-Table_1-Degree
Genes (10): CYBB, CCL5, JUN, TLR4, CD36, H4C6, CASP8, PECAM1, CXCL8, ICAM1

Column: v1.xml-Table_1-EPC
Genes (10): JUN, CD36, PECAM1, CYBB, F3, TLR4, CD33, ICAM1, CCL5, CXCL8

Column: v1.xml-Table_1-BottleNeck
Genes (10): ALDH18A1, JUN, METTL1, CXCL8, RPL26, H4C6, TLR4, NAMPT, ICAM1, CYBB

Column: v1.xml-Table_1-EcCentricity
Genes (10): ICAM1, ALDH18A1, CXCL8, H4C6, DNAJC10, NADK, NOP14, UTP15, TLR4, CYBB

Column: v1.xml-Table_1-Closeness
Genes (10): H4C6, CXCL8, TLR4, PECAM1, JUN, NAMPT, ICAM1, CYBB, CD36, CCL5

Column: v1.xml-Table_1-Radiality
Genes (10): CD36, ALDH18A1, NAMPT, ICAM1, CYBB, H4C6, CXCL8, TLR4, JUN, CCL5

Column: v1.xml-Table_1-Betweenness
Genes (10): CD36, MRPS11, H4C6, CXCL8, CCNA1, NAMPT, JUN, TLR4, PTK2, ALDH18A1

Column: v1.xml-Table_1-Stress
Genes (10): CCNA1, PTK2, CD36, CASP8, TLR4, JUN, H4C6, CXCL8, NAMPT, ICAM1

Column: v1.xml-Table_1-ClusteringCoefficient
Genes (10): CABLES1, CFD, SNUPN, IL1RAP, SIRPB1, VEZT, ITPR2, ZCCHC4, RGS16, SNW1

Column: Table2.xlsx-Table-S4-GSE61786
Genes (358): SCP2, TSHZ1, LYRM4, KBTBD8, TNFSF8, SLC27A2, LGALS3BP, LXN, BCL2L10, ZP3, ZCCHC4, MATK, SRD5A3, RIOK1, OCIAD2, XK, ENTPD5, SFXN4, LPO, RYR2, ME1, VANGL1, B3GALNT2, ZNF626, SLC9B2, PELI1, PPP1R27, ANAPC1, CPD, PABPC4, SEH1L, RBFA, SEPTIN11, NCR3LG1, DCUN1D5, CACNA1E, PNPT1, C4orf46, ZNF334, KLHL35, PITPNC1, SLC4A11, ZNF829, PHACTR3, STC2, IFIT2, ZNF528, GLB1L2, NOP14, ZFP3, C5AR1, ZNF568, LONP1, ASIC1, AGMAT, CD38, TAF4B, SLC28A3, CCNJ, KCNQ5, CDYL2, CD48, RHOH, OSBPL1A, PCBP3, CORO2A, ADAT2, PRAM1, GMDS, INHBE, TTC39C, GABRG1, PRSS57, EBF3, ZNF552, MLKL, STK17A, FOLR1, BOP1, CCL5, SLC22A4, ANK2, H4C16, SLC38A1, RBBP8, IER3IP1, JUN, ROPN1L, PDCD5, ANKRD18A, YPEL3, ABCA1, FOSB, NETO2, SHISA7, RARS1, EXD2, TRIM59, LRRC34, ALDH1L2, SLC38A5, SOD2, ZNF510, PIGN, NAV3, MANEAL, FBXO16, CNTNAP4, ZNF708, TLR4, CCND2, APOC1, CRACR2A, ZNF114, CENPV, CFAP47, ELP2, ANKRD36B, TRMT6, TIMM21, LRRFIP1, ANKRD36, BPHL, CYP1B1, RBM10, ICAM1, UTP15, SNRPD1, BACE1, DUSP1, FAXDC2, CCT6B, NRG4, ZFP36L1, MYO19, DNAJC10, ANKFN1, FAM221A, H1-1, LIAS, GADD45A, CCL1, ACY1, FZD6, DDX60L, CHAC1, ORM2, IMPACT, RDH10, GON7, ATPSCKMT, SELENOI, XYLB, TTPAL, CAD, KIF21B, PARP15, GPATCH4, NRN1, THBD, TIMM44, ATL1, ASCL2, SV2A, TEX15, SLC22A16, MEST, SIRPB1, ID1, PRTN3, ZNF582, B4GALT6, ZNF566, ARSL, CYP4V2, QTRT1, NECTIN1, GPR84, GINS1, AIG1, LAPTM4B, SEMA3A, TAMM41, ZNF43, SAMD10, MRPL1, FASTKD2, IGFBP2, PTPRG, DUSP16, MEIS2, LYRM1, CYBB, SMAD1, NIBAN1, ETV4, ESCO1, SLC2A5, SLITRK4, PTGR3, CYP2R1, ALOX12, ZFP28, IL27RA, MIX23, PTK2, DCSTAMP, ACAA2, H4C6, ANKRD22, THBS1, FARS2, ZNF583, HPDL, PTCH2, ZNF544, ADGRE2, ICAM3, ZFP92, ZNF701, BNIP3, LACTB2, TMEM138, ZNF181, GBP5, FGR, ODC1, JAK3, ORM1, JAG1, FKBP14, POF1B, METTL1, CHAC2, DDX60, CDK6, SLC7A11, CXCL16, CABLES1, AKR1C1, SEC11C, F3, GBP4, METTL18, ACOT4, MPV17L, PIGW, CXCL8, H2AC25, CDC25A, ENOSF1, ZNF302, TSEN15, ROMO1, COQ3, PRR32, SKA1, ZNF404, C3AR1, SLC35F2, H1-0, BPI, IL2RG, ECE1, JUND, SPINT2, LETM2, IER3, ZNF83, RGCC, RPP25, TPK1, XAF1, IFIT3, LENG9, SH3RF3, RRM2, ALDH18A1, TRIB3, GPX7, POP1, EXOSC4, SERPINB6, NPM3, CCDC138, SLC35D2, PRRG1, NAPEPLD, ANKLE1, CFP, TREM1, ANKRD18B, NAMPT, DHRS3, INTS13, MTHFD1L, ITPR2, LGR4, RIBC2, SMC1B, SLC39A8, PMAIP1, TUBE1, F13A1, CHI3L1, DUSP6, RIPK1, PUS7, FKBP7, EOGT, WDR12, ST14, ELAC1, MCEMP1, DBN1, ZMPSTE24, RPF2, MIMS1, SPRY1, AKR1C2, PARP12, ZNF506, MOCS3, ICA1L, PEAK3, LRP3, TYW2, POLE2, SCGB2B2, SECTM1, ANKRD42, TIPIN, ZNF724, HSPA4L, RNMT, ZNF780A, FBXO15, ACSL1, TREM2, CD55, HMGN5, IFI44, FZD3, TRIB1, S100A16, MRPL13, TIMM50, MANSC1, TMX3, TNF, SERPINB1, RGS16, ADGRG3, HERC6, POLR3B, WT1, WWC2, KCNE1

Column: Table2.xlsx-Table-S4-GSE349945_ABT199_R3
Genes (240): BAG5, CMTM4, MYL6, RAB32, POGZ, CTSF, AMY1A, OLIG1, AMY1C, NOL11, RPL34, H4C6, VDAC2, EIF3CL, ZC3H8, EZR, SDCBP, ZNF91, TSG101, ZFY, SAT1, GSTZ1, CYBB, HAUS4, HCST, UBE2E1, PARL, ZNF250, NDUFV3, CLU, TREM2, HEBP2, GMFG, PPCS, HMGXB4, IL1RAP, SMAP2, RMND1, SLC44A1, RGS18, HMGA1, CAP1, MRPS11, MPP1, BBS2, APOL6, ABHD12, NDUFB5, EIF2S3, N4BP2L1, PECAM1, VEZT, ACTR8, BBC3, MGST1, MGME1, NUP210, LYZ, EGLN2, WDR49, SCCPDH, MRPL55, ZHX1, UBR3, RINL, CRK, BCAP29, NONO, CKB, ZNF438, TRIQK, SLC37A2, SLBP, CTSG, NIFK, TADA3, NIT2, CFD, TOR1AIP1, DYNC1I2, GLB1L2, CSTA, PAPSS1, CARD8, ATP5F1B, MAPK1IP1L, SCPEP1, RTL3, ARHGAP26, EXOSC7, NDUFS8, SNRPN, PRMT5, MAPK14, CPNE8, TLR4, PIP4K2A, FANCG, SATB2, LMBRD1, NDUFAF8, TDRD7, TMX1, SDF2, FCGR1A, MOB1B, ZEB2, GLRX, DAB1, ITGA7, MRPL33, SERPINI1, PTAFR, RPL14, AASDH, EBPL, DDX43, RPL26, SNX30, NDUFA6, COX6C, UBE2V1, MRPL45, FYB1, EVI2A, DGKZ, NEDD1, ZCCHC7, UBXN2B, STK10, TNNT1, SSH2, HSD17B4, FIG4, ANKRD28, CHURC1, CCL5, VPS13B, ATG12, SNW1, CD36, MPC1, ANXA1, GYPC, PDIK1L, PAPOLA, TAF1D, DNAJC4, SEL1L, DNAJB11, BZW1, NCOA4, KDM3A, SLC31A2, GRSF1, SNUPN, HSBP1L1, UBE2T, TMEM243, CCRL2, NEO1, SNRPA, IFI6, TSLIG1, RPL9, SFR1, YIPF5, CTBP1, MEIOB, MRPL47, RWDD2B, AGBL5, RNF14, NLRC4, FIS1, EMB, WDR45B, RBM33, CHI3L1, PFDN5, FBXO22, PPP1R7, CASP8, FCER1A, PTRH1, PRP4K, CD33, NABP1, GCFC2, CCL24, EIF4G2, R3HDM4, CCNA1, CEP63, CWF19L1, POLK, PIK3CB, LSM6, DENND10, HBS1L, MGST2, PSMD14, ZMYND8, PTPN7, PLIN2, GCNT1, ILF3, WDR45, RPL3, MCU, TFIP11, NME2, SNURF, CEP250, CDC16, S100A9, TACC3, LAMP1, GSN, C1RL, UBE2L6, RAB20, CXCL8, METTL2B, SAMSN1, RAB5IF, HLTF, CD52, NXF1, INTS4, NADK, GLUL, CDC42SE2, TLE5, COPS3, LIMD2, CHID1, RHBDD1, NDUFS4, ADGRL3

Column: Table2.xlsx-Table-S4-Shared_Genes_328
Genes (321): CRK, ROPN1L, PECAM1, ANKRD18B, FANCG, H4C6, CD36, LIAS, CCND2, HBS1L, NUP210, PITPNC1, TRIM59, TYW2, SERPINB1, EZR, RAB5IF, DNAJC4, MRPL55, CENPV, RAB32, TACC3, MYO19, KLHL35, CCDC138, ZNF701, UBE2V1, LRRFIP1, ANAPC1, PTPN7, PIGN, GLRX, ATPSCKMT, RGS16, SNX30, N4BP2L1, HSD17B4, NONO, MLKL, UBE2L6, LETM2, TMX1, EVI2A, JAK3, EMB, RBBP8, ZNF43, SLC22A4, TMX3, POGZ, ANKRD36B, YIPF5, ZNF626, TLE5, SKA1, SNURF, SFXN4, IMPACT, KBTBD8, BAG5, SLC39A8, SH3RF3, SEH1L, SPRY1, CNTNAP4, CCL5, H1-0, CCNA1, SLBP, CDK6, NLRC4, ARHGAP26, BPHL, SLC22A16, SNUPN, CYP2R1, PRP4K, CHURC1, C4orf46, BZW1, ANKRD28, PARL, IER3IP1, BPI, RBFA, ICAM3, TREM1, NOL11, ECE1, LRP3, TAMM41, IER3, EBF3, EXOSC4, NAPEPLD, CTSG, ZNF83, LMBRD1, CPD, ACAA2, CPNE8, MRPL45, GSN, STK17A, SLC38A1, ZNF250, FASTKD2, UBE2T, RIBC2, ANXA1, SSH2, FIS1, APOL6, BNIP3, RPL26, IGFBP2, ADAT2, DYNC1I2, PUS7, RGS18, ZNF780A, PLIN2, GCNT1, THBD, C5AR1, RNF14, RHBDD1, MRPL1, POP1, ZNF506, TAF4B, DGKZ, EBPL, MANEAL, CYBB, ZNF114, COQ3, VEZT, RRM2, RINL, GPATCH4, MRPL33, DNAJC10, TIPIN, SAMD10, NIT2, PCBP3, CORO2A, MRPL13, PTK2, TRIB3, RIOK1, TTC39C, JAG1, UBXN2B, TSLIG1, LYRM1, CASP8, SLC37A2, GINS1, CXCL16, CEP250, ATG12, GLB1L2, NDUFB5, ZCCHC4, PABPC4, SIRPB1, PRTN3, ZEB2, SRD5A3, NCOA4, UTP15, IFIT3, CHI3L1, NOP14, PSMD14, ZNF566, MGST2, FGR, OSBPL1A, METTL1, TOR1AIP1, MRPS11, RAB20, IFI6, CYP4V2, CSTA, METTL2B, ZCCHC7, METTL18, HCST, SLC7A11, CD55, TIMM50, ESCO1, CCT6B, SATB2, XYLB, CFD, SLC31A2, MTHFD1L, ACSL1, TLR4, MAPK1IP1L, PRAM1, ZNF552, LSM6, AMY1C, PMAIP1, CDC25A, SCCPDH, SLC2A5, HERC6, CMTM4, RBM33, SMAP2, HSBP1L1, NETO2, SELENOI, SEL1L, FIG4, NADK, HSPA4L, IFIT2, SLC44A1, TSG101, CD33, RHOH, LACTB2, BCAP29, JUN, CLU, POLK, VANGL1, TNNT1, IL2RG, B3GALNT2, IL1RAP, ENOSF1, RNMT, TPK1, RIPK1, MGST1, TRMT6, ALDH18A1, TSEN15, F13A1, ANKRD36, GYPC, DDX60L, TTPAL, ZMYND8, ITPR2, SCP2, SFR1, PDCD5, CCRL2, ZNF302, OLIG1, ZNF181, ZMPSTE24, PTAFR, PDIK1L, KIF21B, PARP12, ELP2, ANKRD42, AIG1, ILF3, C1RL, CABLES1, PHACTR3, DENND10, PTGR3, TAF1D, ICAM1, HEBP2, RYR2, DUSP6, LYRM4, ACTR8, LONP1, NEDD1, MCU, GLUL, FBXO22, WDR45, PNPT1, F3, HLTF, ROMO1, CXCL8, DDX60, SLC27A2, MPP1, CD38, CARD8, MRPL47, SCPEP1, PTRH1, XK, MOB1B, GMFG, PPCS, TUBE1, SERPINB6, VPS13B, TREM2, BBS2, FKBP14, TRIB1, PIP4K2A, PIGW, NAMPT, SMC1B, NIBAN1, TADA3, ZNF438, SNW1, CDC16

Column: Table2.xlsx-Table-S5-Unnamed_12
Genes (67): SCP2, PSMD14, ICAM1, H4C6, METTL18, CD36, PUS7, MRPL47, RIPK1, UTP15, EXOSC4, MRPS11, THBD, LSM6, LONP1, HSPA4L, CD33, DDX60, CXCL8, IFI6, CYBB, TRMT6, CCRL2, MRPL1, SEH1L, HERC6, NLRC4, TLR4, NUP210, GLUL, IFIT3, ANAPC1, TOR1AIP1, CD38, PARP12, CPNE8, METTL2B, SLC27A2, HSD17B4, JUN, PNPT1, PARL, PTAFR, CASP8, F3, NOL11, VANGL1, DDX60L, MRPL55, CDC16, SLC38A1, IFIT2, MRPL45, ACSL1, RPL26, ACAA2, MRPL13, SNW1, FIS1, PRP4K, MLKL, METTL1, SLC7A11, PECAM1, UBE2L6, MRPL33, CCL5
